Paper: PMC9467311
Source: Rummagene, which extracts columns of genes from supplementary tables. Genes are given as human symbols even where the study used another organism, and not in the table's order.

Column: pone.0274228.s005.xlsx-Table_S4-Unnamed_1
Caption: samples. The median CT value was 13.15 (N1) and 14.57 (N2) (S1 Table in **S1 File**)  (XLSX)  Click here for additional data file
Genes (14): MUC5AC, PIGR, MUC5B, MPO, LTF, KRT13, A2M, LCN1, CTSG, HP, DEFA1, DSP, C3, BPIFA1
